Gene lists read by software from the paper's tables and supplementary files (Rummagene). Names were converted to human gene symbols, whatever the organism studied; row order is not kept.

Genes (1663): RACK1, ELMO3, ESYT1, PTPN13, EXOC1, SPARC, PSMD4, UPF3B, LZTFL1, NONO, PRKCA, UFD1, HSPH1, DHX9, SLC30A8, CRABP2, AFF2, FTL, MAP2K1, COTL1, NT5C2, PPP3R1, EPS15L1, CTSB, TRIP10, ARSA, SERPINB1, GANAB, MAT2A, APOL2, AKR7A2, SRM, RPL3, PRKAR2A, PYCARD, IQGAP1, CPNE1, G3BP1, ARPP19, WASHC5, PPP2R2A, FLNC, JPT1, ENO1, NEMF, SRSF7, RANBP9, POR, GPS1, ATIC, CTNND1, CTNNB1, PPFIBP1, GPX4, IARS1, PABPC4, PTK7, DCTN2, MITD1, ZRANB2, LDHB, YWHAZ, PGP, GMDS, RAB3B, PPIL1, PSMD9, ADD3, CBR3, PRKACB, CBS, CCT7, GOLGA4, LPP, TAB1, USP4, UCHL3, CASP7, EIF2B3, RCN2, HSPA2, PSMA6, NMD3, NCK1, S100A11, ADD1, EIF3K, RPA1, SEPHS1, NXF1, TXNL4A, SEC22B, CNN2, PLK2, SLK, GMPS, SAMHD1, GBF1, CPLX1, XPO5, RAB6A, HM13, ATP6V1A, ARL1, DPYSL3, RWDD1, HSP90AB1, UBE2O, RTCA, CUL5, PDE5A, GLOD4, SH2D4A, TRIOBP, ATP6V1E1, FRG1, TRIM28, RPL32, BCAT1, GART, RER1, ILF3, RALA, HSPB1, SERPINB2, TRIP11, SCRN2, GTF2A1, SNRPD3, RAP1A, G6PD, PCYT2, RO60, BRCC3, PACSIN2, STXBP3, RTCB, S100A10, AK2, VTA1, RAP1GDS1, TMA7, ALDOA, RCN3, PGK1, CSDE1, EZR, GNPTG, MESD, EIF4EBP2, LRP6, LARS1, POGLUT3, DDT, VIM, PDCD4, TXLNA, ANXA11, APPL1, RPL11, EIF2B1, RPL27, ARSB, WDR13, ERP44, NEK9, WASHC4, TOM1L2, RHEB, TXNL1, EIF4A3, FAH, DYNLL1, FBLIM1, EVI5L, LAMC1, SH3GL1, GFAP, BABAM2, HGS, RILPL1, CUL4B, PDLIM7, PEA15, RNF213, PDIA3, UGDH, SHMT2, RRM2B, CFDP1, BLVRB, SSB, OTUB1, IPO5, PTGES3, GGH, SRP9, MPI, PPP2R5D, SYNC, CASP14, AASS, ACTL6A, PPM1B, POLR1C, HNRNPD, ARF5, CTPS2, PBDC1, TAGLN2, LLGL1, PRRC1, TRAPPC12, COMMD9, CALR, PRRC2B, IFIT1, PPM1F, HSPA5, MVP, CCT5, SNX4, PHLDB2, CDC42BPB, TRAPPC3, ZYX, TWF1, AMPD2, SPATS2L, NSUN2, ARFIP1, COBLL1, HNRNPDL, RAB1B, LIMCH1, SH3GLB2, PPP5C, DHX15, ALCAM, PKM, PLBD2, SCARB2, FTO, TRAPPC11, GET3, CCDC88A, PSMB5, MAP4, FLII, RIOK2, BIN1, SRSF1, SAMD9L, PRDX6, NUDC, NME1, ASL, HDLBP, UBE3C, NAE1, EIF3I, SEC23A, SH3BGRL3, GLG1, RPS3, AK1, SNX6, CARS1, RPL31, PPM1G, CCT8, PAICS, SUB1, HSPA8, UBR4, PRAF2, CEP128, MAP1A, ARL6IP5, PPP4R4, COL6A2, G3BP2, P3H1, STK39, GNAI2, COMT, COPS4, SEC14L2, VBP1, FKBP10, ADPRS, MRI1, PPP6R3, RAD23B, CERT1, APOBEC3C, GSTM3, IRF3, FUBP3, YWHAE, RPL5, TIPRL, OGA, CALD1, SCRN1, KDELR3, ERH, NUCB2, DNAAF5, CDK6, ILK, RCN1, EWSR1, VAPA, PSME1, AGFG1, HNRNPU, ELP1, AKR1B1, SLC2A1, EIF6, PSMC4, ENO2, EPS15, GSTO1, PPP3CA, PSMD6, DNPEP, DNAJC3, TOM1, NCKAP1, ARL8A, KIF3B, MASP1, MTAP, DNAJC13, TMEM165, SRP19, SERPINH1, NTMT1, EIF4EBP1, GALE, HNRNPLL, RPL23A, TBXT, PAIP1, MANF, BAZ1A, TSSC4, KHSRP, TXN, MYDGF, COPB1, TKT, MIF4GD, PABPN1, EPN1, CMPK1, FAF1, POLR2F, CA5B, KIAA1143, CLCNKA, STAT6, IDE, TBL1XR1, NEU1, CBR1, PDIA4, PSAP, RPL8, RANBP1, NARS1, GFUS, DYNC1LI2, FNBP1, PGM3, CETN2, ARMC6, HMGB3, PDLIM4, HDAC6, RAP1B, UBE2K, ATG7, ATP1A1, RAI14, DUT, PURB, SEC24C, MYL9, FASN, DIABLO, ARPC3, YBX3, XPNPEP1, ARL8B, TFG, IMPACT, LRRFIP1, HINT1, AARSD1, NMT2, MYO6, HDGFL2, PHGDH, PGAM1, BZW1, ABCF2, IFI16, CASP4, UMPS, MAPRE1, TOMM34, AP1B1, FARP1, NAGK, HNRNPM, ARHGDIA, BAX, RECQL, TNPO2, EIF2B2, ASNS, TRIM21, NFKB2, RBM12, RPS18, RPL30, STX12, NPEPPS, RHOA, ACTN1, PFKM, GUK1, DNPH1, PTCH1, RAD23A, PIP4K2A, BLVRA, RAC1, RPL23, H4C1, LASP1, FKBP2, GRB2, PCOLCE, CCT2, TWF2, RPS28, PYGL, KPNA6, DCTN4, RPL18A, IAH1, RPAP3, POLR2H, SRI, GRHPR, UBQLN2, PIN1, GCN1, ATP2A2, TEKT2, TUBA8, SNX18, THBS1, EIF4A1, SRPK1, ABCE1, FCHO2, IKBKB, CAPZA2, DGKA, PEPD, MAPK3, MCMBP, IFNA2, DNAJA2, FKBP8, CACYBP, DOCK7, TRIM25, KIF5B, PDAP1, ASCC3, NRBP1, HNRNPA1, SKIC2, PTPA, VPS26B, CCDC93, FNBP1L, NAPA, METTL26, BZW2, GNPDA1, FLOT1, PRKG1, PSMC1, BPNT1, ATP12A, HNRNPK, VPS4A, XPOT, PPP2R1A, GFPT1, LHPP, HSP90B1, NASP, GYG1, HK1, ADRM1, RPL19, CYB5R3, IKBKG, ME1, RPL22, PXN, PFDN5, GNPNAT1, UBA2, SETD7, ASTN2, HNRNPF, NAGA, HNRNPAB, VCP, NUDT4, KIAA0753, NRIP1, CYB5R2, LTA4H, SWAP70, PDXK, ENAH, CRKL, LDHA, TPD52L1, IKZF1, RABGAP1, LANCL1, EIF2S2, SEC23IP, ANXA5, SNRNP200, HSPD1, TMOD3, MYO5A, UGP2, CAPG, RGS10, PALLD, MICALL1, SVOP, PPP4C, CCDC6, NOAZFP, LRP1, ZNFX1, EDC4, STOM, DDX39B, DST, TPI1, DRG2, EEA1, TXNDC5, LUC7L3, NEK7, CSNK2B, TUBB, MAPK1, DBNL, HEBP2, RPS6KA3, SORD, PSMD7, DCTN5, CKAP4, DCUN1D1, PTPN23, PSMA1, EIF4B, RANBP3, LMO7, TP53I3, ARFGEF1, RPL34, TNS3, RANGAP1, GAA, CANX, HEXA, SYNCRIP, TUBB6, CORO1B, ESD, EIF2B5, H6PD, SNX9, PIP4K2B, OLA1, RUVBL2, DVL3, ILF2, RAB13, RPL4, SELENOM, YBX1, RPS15A, CAPZB, PITHD1, UAP1, GSR, ALDOC, GSN, HYI, ACAP2, CTNNA1, UBA5, SSH3, COPA, NFKB1, PPIH, OPTN, UPF1, AP1M1, CAMK2D, CFL1, SCFD1, NMI, MOCOS, RHOC, LSM4, RDX, AGA, SPAG7, EIF3E, FDPS, CASP6, ITGA7, SFPQ, COMMD4, PRKCSH, PLS3, FKBP4, EFHD1, FN3KRP, LCMT1, STAU1, MAP2K4, ACY1, SERF2, EIF3J, PRNP, PTGR1, PITPNA, MIF, PPP1CA, EIF3A, PSMB9, SRPRA, HERC4, POLR2E, CCDC25, FAP, FABP5, ACBD6, PDE6D, EIF1AX, NPM1, RPL13, P3H3, PSMB3, AP2S1, RPS19, FERMT2, PPP1CC, HP1BP3, CFAP47, ACAT2, IGBP1, CAPN2, LACTB2, CRTAP, CSRP2, VPS35, NAA15, PANK4, DAB2, CPNE3, GTPBP1, ERC1, PSMB1, SURF4, CLIP1, PFN1, ANXA6, SORBS3, CAV1, BAG2, LGALS1, PCBD1, LUC7L2, TUBB8, MSN, TPP2, PEF1, COG6, RPS5, EFHC1, TRMT112, P4HA2, CHMP4B, MRPS9, DYNC1H1, QNG1, MYH9, CASP1, HNRNPL, GATD1, GPX1, VPS36, GLB1, LRRC47, GCLM, NANS, KCTD21, RRAGC, ECHDC1, USP7, CPQ, PDLIM5, GMPPB, NNMT, BTF3, SAE1, ALDH9A1, EIF2A, GOLGA3, EPB41L2, CHMP7, HEBP1, DARS1, PSMC5, TCHHL1, VPS28, U2AF2, PPP1R12A, HLA-A, VPS29, HDGF, COL4A3, FHL2, TCP1, ERO1A, GOLT1B, PPIL3, ARPC2, PSMC2, TAOK1, PRMT1, REXO2, ADH5, PPP1R11, RPL10, VTI1B, CAT, QDPR, PALM2AKAP2, SUGT1, MYL12B, PSMA3, RPS15, GAPDH, HMGB2, TSLIG3A, IGF2BP1, ACYP1, UBAP2L, C1orf198, PHPT1, DCTN6, MIOS, ADSS2, CST3, SRP54, PGM1, SNX12, HPRT1, EIF4G1, PRDX5, ABRAXAS2, ATP6V1B2, PARVA, CNN1, PRKAA1, COPS2, NACA, PSMC3, PSMG4, DBN1, STAMBP, BSG, STK4, PDLIM1, RTRAF, VCAN, COPS3, BET1, BCCIP, IDH1, VAT1, GTF2F1, XRCC6, ATG3, MAP1S, SEC13, SMIM43, EIF3G, DYNC1I2, VENTX, PDCL, GALK2, RPA3, HBS1L, CTTN, SIRAL2, ATXN2, STARD13, SASH1, RPL15, CUBN, THUMPD1, MPRIP, USP5, ITGB1, WNK1, NUDT9, STRAP, MAP7D1, TMED9, ALDH16A1, GBA1, MDH1, AP2A1, SBDS, ARAP1, SRGAP2, NIT2, STAT2, PGPEP1, CUL3, KANK2, DCTD, MDH2, PSMG1, RIC8A, TPT1, RPS4X, EHD2, EEF1B2, HAT1, RASA1, DNAJB11, APEH, RIMOC1, ACSL6, TSR1, DDX1, RPA2, PLOD3, PSMD14, KPNA4, FAM114A1, CLIC4, AIMP2, STX5, ROCK2, PCBP2, HECTD1, EIF4H, ASPH, XPO1, NUDCD2, PFKL, SRP68, CNDP2, RIPK1, TALDO1, MAN2B1, YWHAH, FLNA, UROD, AKT1, CHMP3, PDCD6, NR3C1, RPS24, YARS1, ARIH1, PLAA, ACTN4, RPL7, STAT1, NDUFB5, PSMD13, TP53RK, AHNAK2, CCDC9, AP1S1, RPAP1, NIBAN2, ATP6V1C1, LXN, COL3A1, SLC9A9, ARHGEF2, S100A6, KCMF1, RAB3GAP1, DDAH2, PRKACA, GLRX3, PSMB7, VAMP2, SNF8, YWHAB, MYADM, PUM1, BDH2, TXNDC17, COPG1, STAM2, NECAP1, PTGIS, TOLLIP, CHTOP, NEXN, M6PR, FLNB, DDX17, TBCD, HK2, IPO7, MTPN, CDC37, PPIA, CALU, S100A16, UNC45A, ADSL, RPLP0, EML4, PSMB8, EIF3M, COL6A3, YAP1, PGD, SCRN3, HYPK, APIP, MYOF, NES, AKR1A1, ASMTL, PLXNB2, PSPH, LAMB2, RAB3GAP2, STX7, NUDT3, PSMA2, GPNMB, LAP3, SPTBN2, PCMT1, VPS26A, COMMD6, MPST, YWHAG, BICD2, TRAPPC8, STK24, CYFIP1, TSG101, CKAP5, COLGALT1, ECM1, PSMD2, RPL10A, TCEA1, NSF, IGF2BP2, NHLRC2, DHX36, GOPC, ACTR3, RABEP2, STRN4, USP9X, PPP6R1, ANPEP, XPO7, P4HA1, PCYT1A, RPS17, BKGD, EIF3L, DOCK1, VASP, OBSCN, SERBP1, PIAS1, CCDC50, RAB34, MAT2B, PLIN3, XRCC5, RRBP1, GNE, PIK3C3, PEX19, HEXB, TXNRD1, OXR1, MAPK14, OCRL, TGM2, TATDN1, KARS1, TBC1D2, MCTS1, FH, CTPS1, LIMA1, ADA, COPZ2, EXOC7, CCS, SNX5, ERI3, CAD, AHCY, LMNA, ACO1, MCFD2, CAP2, COL1A2, RPSA, UBE2Z, ROCK1, DRAP1, GRWD1, RPS3A, CTSA, CUL1, CEMIP, MYL6, PRCP, EHD3, NPTN, ACLY, VAMP3, ATRIP, AHSA1, RBCK1, KLC1, RIOK3, ARPC1A, KPNA2, RPL13A, HYOU1, PDCD10, MIX23, SNAP29, EIF2S1, LYPLA2, RAB14, RPL14, RBM3, HDAC7, PSMD3, ARHGEF10, CHMP5, OSTF1, GMFB, LMOD1, TSNAX, NAP1L4, UBA3, PSMB2, TIGAR, PARP4, MON2, DPP3, TUBA1B, RPL29, PPIC, STAT3, DDX19A, TTN, NAA10, DIAPH1, C1orf167, UBE2I, SMG7, LMAN1, PSMD11, CAVIN3, GRIPAP1, FKBP9, TPD52L2, DYNC1LI1, STXBP1, C11orf68, TLN2, HOOK3, EIF5, ADIRF, PSMD5, CZIB, L3HYPDH, TARS1, BID, VPS4B, RPS6, TARDBP, PARK7, BRK1, PABPC1, PSME2, HDHD2, SERPINB6, UCHL1, SRSF2, GSS, RAB21, CUTA, PLOD1, MYH3, PPIB, EML3, EIF3H, PAFAH1B2, GGCT, CSE1L, SIAE, IFI35, CAPZA1, ACTR10, GPI, NT5E, PDGFRA, ZPR1, TKFC, RELA, PPID, SERPINB5, BMP2K, HNRNPUL1, DDX6, BUB3, DNAH17, DRG1, METAP1, SNX1, CAND1, COPS5, ATP6V1H, ARCN1, NEDD4, PSMG2, TTC1, ARHGAP1, ATXN10, ARF4, PRDX1, LRRC40, PRPSAP2, GPSM1, ARPC5, RPL35A, NUCB1, OR1M1, MFAP4, EEF1G, PLPBP, MYO1E, GPR171, CAVIN1, ELOB, ATL3, GBE1, CUL2, EEF2K, ALDH7A1, HNRNPH2, MLH3, TBCC, GALT, MCM4, TLN1, MAP1LC3A, CCDC178, CRYAB, MAPK9, FGF2, PCBP1, SYAP1, TFRC, FKBP1A, AARS1, CLTA, RPS12, BAG3, USP14, NAP1L1, ACOT7, GUSB, UBE4B, APMAP, GNG12, GLO1, GIPC1, FRYL, STIP1, RNF214, GPN3, HDAC2, CSNK1A1, MINDY3, PSAT1, NUTF2, USO1, EIF4A2, S100A9, MYH10, PRKDC, SRP14, DNAJC7, AP3D1, TXNDC12, DSTN, SKP1, TSLIG3B, THTPA, WARS1, RNH1, FTH1, UBE2N, GOT1, PTK2, RPS27A, WDR11, AP1G2, AP1G1, DNM1L, APRT, MYO1C, RAB1A, OSBP, SGTA, ATXN2L, PNPO, PPCS, LMCD1, SELENBP1, ATXN3, MICAL1, ELP2, CNIH4, PPP4R1, ANXA7, CHMP1A, PFKP, MAP2K2, PGM2, ERP29, YWHAQ, GNB1L, NSFL1C, PSMA7, KLHL12, GOLIM4, VCL, PSMB6, PSMD1, PRKAR1A, NPAS1, DPYSL4, ARFGAP3, NT5DC1, RABEPK, SH3KBP1, RSU1, SGSH, LIMS1, HMGB1, PPP6C, PSMD8, STMN1, LGALS3, FXR2, PSMD12, EHD1, HSPA4, PMM2, OVCA2, ALDH1A1, TP53BP1, ENOPH1, ATP2B4, ANKFY1, CHORDC1, CHMP2A, SUMF2, HMOX1, CSNK2A2, GNPDA2, KIAA1549L, USP15, PPT1, TPMT, IGF2R, PEBP1, PDCD5, UBQLN1, UBLCP1, PCK2, SNRPE, RAB5C, EHD4, ADO, NUDCD1, FKBP3, PICALM, EIF5B, IPO9, PAPSS1, RAB2A, PPME1, ACBD3, UBE4A, CHMP1B, ARPC1B, NPC2, HNRNPA2B1, IMPDH2, RPL9, GYS1, EIF4G3, CORO1C, ACSS2, GON7, EIF4E, SNRPD2, TAGLN, FUBP1, YTHDC1, MYG1, ELOC, PELO, PSMA5, EIF3F, CPSF6, ARF6, CAPN1, ANXA4, HNRNPA3, TMEM43, PAPSS2, TGFB1I1, EHBP1, SEC24A, UBA1, NUDT18, ANP32B, PAPOLA, NDRG1, DCTN1, DBI, COPE, LMAN2, CCT4, SPTAN1, PDCD6IP, USP47, S100A4, MRC2, CDC16, HSPBP1, TUBA1C, PITPNB, EIF3D, ELMO2, PAFAH1B1, KPNB1, CAPRIN1, PPP1R7, POFUT1, COPS6, GORASP2, CAP1, COL5A1, DNM2, EEF1D, AGL, CD63, S100A8, PTPN11, STK10, HUWE1, TSC22D2, AP3M1, RBM14, FADD, AHCYL1, BAG6, SNX3, HGH1, ABI1, NAMPT, BCAP31, WDR1, NIF3L1, UTRN, UAP1L1, RPS14, MAP1B, HSBP1, COL1A1, SRP72, MYLK, DPYSL2, KIF1B, NIBAN1, CNN3, TMED2, NUP98, COPS7B, UBA6, SDF4, BPGM, AIDA, PSMC6, ANKRD13A, DPP9, THOP1, PLEC, VPS18, PSMD10, NPLOC4, PFDN2, DPYD, DDB1, AIMP1, DHX57, AASDHPPT, NT5C, TBCA, RBBP7, GOT2, FNTA, NMT1, PGK2, GBP1, DLGAP4, CHMP2B, PURA, HMOX2, RRAS2, UBR2, SMS, CASP3, HAGH, TES, PSMA4, PA2G4, CDV3, UACA, RAN, UBFD1, EIF4G2, SEC24B, SEC31A, MCM2, TUBAL3, NXN, MTHFD1, AP2M1, EXOC2, ZNF646, PPP1CB, MYO1B, MYL12A, SH3BP1, MYO9B, USP8, HSPA9, CAB39, RBBP9, AQR, PLOD2, CIAPIN1, RPL28, NFRKB, CPPED1, APPL2, TUBB3, INF2, RPS21, CD44, TPM3, AP2A2, KCNQ1, CRLF3, ITSN1, FKBP7, EEF2, CNOT12, PSMB4, ZNF622, RPL24, TNFAIP8, RARS1, ENO3, CLINT1, DERA, ANXA1, FARSA, AIP, CAST, UBXN11, GDI2, AKAP12, ECPAS, LGMN, ARHGEF1, UBE2H, RTF2, MACF1, PREP, ABCF1, MEAK7, DOCK5, ARPC4, ATG16L1, RNF25, DTD1, CAPNS1, FYCO1, RAB5A, BLOC1S1, INPP4B, GDI1, FAM120A, PFN2, VPS33A, NECAP2, PRMT3, EPRS1, COPB2, PTPN12, NAPG, CSK, AP2B1, PRTFDC1, C9orf78, METAP2, IRGQ, ERGIC1, HSPB7, ACP1, PDGFRB, ETF1, CYRIB, EML2, ACTR1B, PFAS, CCT6A, SQSTM1, SPTBN1, UBE2L6, RNPEP, FSCN1, SNX2, PNP, RPL21, NUB1, SPR, RTF1, BLMH, HARS1, CCT3, AHNAK, ERAP1, ASS1, EXOC4, HNRNPH1, ACTR2, GSTP1, ERLIN2, NQO1, RPS4Y1, RABL6, NUCLEOLIN, NUDT5, POFUT2, FUS, FAM107B, PCNA, STRIP1, PPA1, PAK2, CTSD, ALAD, VRTN, ACTR1A, SEC24D, TNPO1, DDAH1, GNL1, RPS2, VARS1, TRIM16, MOV10, SND1, RTN4, P3H4, SPAG9, PYGB, ADK, CLTC, HSP90AA1, COPS8, COPG2, AP3B1, RABGEF1, SERPINB8, CCDC124, P4HB, TMED10, RAB7A, ADI1, MAGED2, PRMT5, RPL36, EPS8, EIF3B, SHC1, COL12A1, GSPT1, PTBP1, UGGT1, FHOD1, GAMT, GSTM2, GNAS, COL6A1, RUVBL1, RPL7A
Column: pnas.1819851116.sd04.xlsx-TMAO-Gene_Names

Genes (823): PFN2, PPM1A, COPS4, PSMA4, TOLLIP, BRK1, ACACA, HARS1, DDX6, HUWE1, RPS4X, AK2, AK1, RBM12, GSR, PRNP, LMO7, TXNL1, RPS17, FLNA, PLS3, BPNT1, APPL1, LXN, FABP5, TBK1, NUTF2, NCKAP1, EIF4E, SNF8, TBCA, HNRNPC, PREP, MDH2, PSMC5, HSD17B4, ADSS2, SNRPD3, CNDP2, SERPINB1, ACBD3, SCP2, GLOD4, TXN, S100A16, HEXA, RPA2, RAB1A, CRKL, CUL2, XPO5, BSG, ARF5, PRPF19, DPYSL2, G3BP2, CBS, MASP1, AKT1, PSMA5, CTSD, PTGIS, RAB7A, CRYAB, ALDOC, PSMD7, EIF4G1, UBA5, PPP3CA, GGCT, PAK1, DIABLO, YWHAE, HNRNPA1, ENO2, COTL1, ESD, CAP1, YWHAH, ME2, HNRNPL, PDCD5, PTGR1, NUMBL, PRMT5, GSN, CETN2, UBE2I, TNC, RPS12, PDCD6IP, DDAH1, METAP2, NANS, LHPP, IDE, DRAP1, ETFA, KIF3B, WNK1, UBA2, GPI, ADRM1, G6PD, CKB, SMAD4, ACAA2, CTSK, STK10, MYO9B, QDPR, S100A4, DUT, GLB1, SEC13, LMOD1, ARL1, NFKB2, RRAGC, EIF4A1, ALDOA, GLUL, GLS, NSFL1C, EIF2S1, UPF1, DNPH1, VAMP2, VPS26A, PRCP, GPX4, FARSA, IGF2BP2, UCHL1, MAT2B, CASP1, ALDH18A1, PDGFRB, SGSH, SH3BGRL3, LTA4H, AKR1B1, CTNNA1, PTPA, PEA15, NMT1, GBA1, NNMT, CLINT1, FKBP2, DNM1L, PMM2, PDCD4, TATDN1, AP2S1, HMOX2, PELO, DDB1, DLD, RAB6A, ACTN1, NFKB1, ARHGEF1, RPS6, DCXR, CASP8, AP1S1, PTK2, SPR, AKT2, ETF1, ECI1, ACO1, FADD, BAX, ADH5, SRP68, DBI, HSP90AB1, AGA, UBA3, TPT1, RACK1, AHSA1, RBBP9, THOP1, GOT2, EFHD2, SRPK2, CAD, MSN, EIF2B1, HK1, PPP1CA, MPST, RRAS2, SPARC, ARSA, ALAD, GFUS, IDH1, TXNDC12, AP2B1, ANXA5, RHOA, CPSF6, IGBP1, PAPSS1, SART3, EEA1, SNRPE, AP1B1, DDX39B, RPS28, PPP3R1, LYPLA2, TUBAL3, RECQL, ACBD6, NEK7, NAMPT, NUB1, DPP7, STK4, ACAT2, PARP1, CBR1, PDXK, ADPRS, SKIC8, PSPH, LMNA, XPNPEP1, MYH9, NUDT3, LGALS3, RPS2, ACOT7, RAD23B, SERPINB2, FASN, HAGH, S100A10, NPM1, FTL, PSMA3, PSMB3, ETFB, GSTM3, SNX1, PDE5A, MAPK1, PPIB, TCEA1, COPS6, RHOC, SF3A1, CAT, FNBP1, SRM, SF3B6, CTSL, GNPDA1, TWF2, GSTM2, KIF5B, FKBP1A, PGM1, COMT, UBE2N, NT5E, PDCD6, CCS, TPI1, RPS15, PTPN11, HSPA8, GAMT, HNRNPM, ASL, GLRX3, GRB2, CALR, CTNNB1, GUSB, MAP2K1, CLTC, PDLIM1, RIPK1, PRKCA, RAB1B, HSBP1, MRE11, PDIA3, RPSA, TNPO1, RASA1, PDE6D, ARF6, HSPB1, TFRC, ASS1, RAB5B, SORD, SRSF1, PAIP1, PTPN12, ENO1, NEDD4, RRM2B, GTF2F1, ME1, SNRPA, FTH1, YARS1, GBE1, CLIC4, ECHS1, PRKRA, GALT, PPIL1, PRDX1, PRKACA, DBNL, RPS6KA3, ENAH, PSMC4, HEXB, PHKG2, YWHAZ, HSPA9, MAP1LC3A, PC, ABHD14B, SRSF7, THUMPD1, ADI1, TUBA1B, PRPSAP2, DCTN6, NQO1, EIF3K, PYGB, PSMD4, CBR3, ACP1, PGK1, CYFIP1, ELAVL1, APIP, RRM1, GRHPR, PKM, ANXA6, SEC24C, FNTA, EIF4G2, ARIH1, EZR, COPG1, NONO, ERP29, IRF3, RAB5A, GALNS, UBA1, SNX33, KHSRP, GMDS, NUDT9, SPTAN1, BLVRA, PTGES3, PSAP, IDH2, SNRNP70, CYCS, RABGEF1, BID, VAPA, FARSB, EIF2AK2, USP15, DHX9, NPC2, TPP1, PNPO, CYB5R3, ATIC, SORBS3, HLA-A, GORASP2, NUDT21, ATXN3, PHGDH, ASPH, GNPNAT1, CELF1, COPS5, IKBKG, PTPN23, VIM, MAPK3, CDC37, HDDC2, CAMK2D, SLC2A1, FGF2, NME1, KPNB1, FH, GRK2, GSTO1, ILK, TOM1, HNRNPD, MIF, FKBP14, FSCN1, UMPS, HNRNPH2, NXF1, CST3, GFPT1, TGM2, PPCS, VTI1B, SEC23A, SNRPD2, RPS4Y1, PSMB5, ITGB1, TRIM28, CSNK1A1, YWHAQ, PRDX6, CTSA, RPS19, HDHD2, DNPEP, GART, TPMT, NUDT5, PYCARD, VTA1, HINT1, FLNB, VCP, PYCR1, ALDH1A1, ANXA4, PGD, FTO, LGALS1, AP1G1, ALDH7A1, CDK6, RBBP7, COL3A1, RANBP1, LDHB, ERP44, CSNK2B, KARS1, PPP5C, ARF4, SKP1, EIF1AX, PIP4K2A, GALE, LANCL1, EHD1, STAT1, PA2G4, AASDHPPT, P4HA1, PSMB7, LARS1, SRP14, UAP1, SNRNP200, NT5C, TXNRD1, TAGLN2, ACAT1, VASP, BLMH, SRP9, HSP90B1, KLC1, FDPS, STK24, GYG1, HNRNPA2B1, ANPEP, METAP1, RTF1, GSTK1, POLR2B, RUVBL1, ANTXR1, EPN1, PNP, KPNA4, SND1, MTHFD1, IMPDH2, U2AF2, BIN1, PEX19, GLUD1, TARS1, VPS33A, PSMA1, POLR2E, HNRNPH1, RPL24, ANP32B, RAB2A, PRMT3, ELOC, DCTD, CMPK1, HMGB1, XRCC6, P4HB, PRDX5, SRI, UROD, MYL6B, COPS2, APPL2, CUL4B, OLA1, RPS18, SEC22B, XRCC5, PCMT1, VDAC1, ARHGDIA, AHCYL1, TSG101, PTGR2, UBE2L6, PDHB, SRPRA, DHFR, STAM2, SNX12, VCL, SMS, IKBKB, SSB, NTMT1, PAFAH1B1, RAD23A, RELA, HDGF, PSAT1, TKT, SPTBN1, GLO1, GPS1, DSP, CAB39, DAZAP1, SEC14L2, CAPNS1, PSMB6, COPS3, STK3, LASP1, HSPD1, AAK1, PITPNA, NUCLEOLIN, HSPA2, PACSIN2, UGP2, NARS1, PSMB4, PPIL3, IQGAP1, SERPINB5, FKBP3, PPP2R5C, TSNAX, OXCT1, PPP2R1A, LYPLA1, RGS10, RPS11, DNM1, PRKG1, BDH2, HSD17B10, UFD1, HEBP2, ENOPH1, MAP2K2, PSMB1, PFN1, SNX9, CLIC1, SFPQ, LGMN, TXNDC5, UBL5, ADSL, PSMA2, CTSB, PFKP, ITPA, USP7, RANBP3, H4C1, FERMT2, HSPBP1, CBFB, RPAP3, RP2, PRKAG1, CFL1, PHYHD1, ROCK1, PSMB8, TUBB3, RPL30, SEC24D, KIF2A, CAND1, FKBP4, NAGA, AHCY, CUL1, PSMD10, PLEC, IFI16, HSP90AA1, UGDH, NAE1, CAPG, GSS, RAP1B, DDX1, C11orf68, ELOB, PEPD, RPS24, LACTB2, G3BP1, AIMP1, XPO1, DVL2, ANK1, CAPN2, RPS3, DCK, ACADVL, MAP2K4, GOT1, TXNDC17, CASP6, SETD7, ADK, RAN, GTF2A1, ASMTL, CRABP2, DPP4, RNH1, PRTFDC1, PIN1, UCHL3, LDHA, UBE2K, MAT2A, BPGM, DPP3, PIP4K2B, POFUT2, FLNC, RPL9, HADH, DDT, NCK1, CHMP4B, CTDP1, MAPRE1, RPS27A, NAGK, ANXA2, MTHFS, AP1M1, SRP54, HSPA5, CUL5, RUVBL2, DCUN1D1, S100A6, PEBP1, GGH, TRIP10, DPYSL3, CTSC, MME, MTMR1, PGAM1, CRK, TBCC, PPIA, RPL10, CSK, MANF, SUMF2, NMT2, RPS21, EIF5, PPME1, NUDC, HMOX1, SOS1, GMPS, EML1, RPS29, RAB14, WARS1, BLVRB, STIP1, DTD1, RAB5C, DTYMK, PCNA, COBLL1, ARL8B, UBL7, DARS1, ENO3, ARHGAP1, USO1, PAICS, AK3, ACLY, EXOC8, ERH, RAC1, RBM8A, DNAJC3, PALLD, OAT, TIAL1, TBL1XR1, PPIH, FAP, USP5, VPS29, PSMA7, RPS15A, APRT, SAE1, AKR7A2, AP2A2, GAPDH, ARSB, PDCD10, BCAT1, CSNK2A2, RAB35, VPS35, CAPN1, PHPT1, S100A11, AIMP2, SHMT2, TRAF2, USP14, ERAP1, HGS, EPS15, VAT1L, PSME1, CUL4A, SERPINE2, TALDO1, EPRS1, RPA1, AARS1, HPRT1, GBP1, ERI3, MTAP, SGTA, CASP3, GSTP1, PSMA6, PXN, ATG12, POLR2H, PYGL, YWHAG, PSMB2, EEF1B2, OTUB1, SBDS, PAFAH1B2, THBS1, HDAC2, RAE1, HDLBP, RPS3A, MAPK14, RPS14, CNN2, RALA, DGKA, HNRNPF, GPX1, MYLK, PEX5, OSTF1, PDLIM5, AP2M1, AKR1A1
Column: pnas.1819851116.sd03.xlsx-DSSP-Gene_Names

Paper: PMC6442572 (part 1 of 2)
